Paper: PMC9164575 (part 4 of 7)
Gene lists read by software from the paper's tables and supplementary files (Rummagene). Names were converted to human gene symbols, whatever the organism studied; row order is not kept.

Column: 13045_2022_1291_MOESM19_ESM.xlsx-Table_S7A-Unnamed_15
Genes (2247): SUPT4H1, RUNX1, VRK1, OGT, GOLPH3L, SNX33, NUDCD1, AZGP1, DBT, HNRNPC, KSR1, RTCA, SELENON, MRPS33, UACA, MRPL4, GPX4, QSOX1, MRPS31, FUBP1, ANKRD28, PSMC4, CUL5, IQGAP3, GATD1, ARNT, FKBP4, GPATCH4, ZWILCH, HNRNPA3, CNOT6L, STX5, OSBPL5, NFXL1, GINS3, RPS6, BEND3, BPTF, ACLY, PPIE, EFNB1, ORC2, TXN2, CARD9, CMBL, PALMD, RUVBL1, CSTF1, MATR3, MANF, HAUS5, EIF4E2, WDR37, WDR3, GGA2, MOSPD2, ZNF638, ANGEL2, BOP1, VAMP7, EIF2A, CBLL1, NUP54, TUBB8, MAK16, POU2F1, MCM3, NCAPG, PFDN2, GALNS, FKBP1A, CKAP2, BRK1, PPP1R11, YARS2, GLRX3, PFKL, ZBTB7A, HP1BP3, DDX18, CHAF1A, ZW10, MED6, CDC40, RASSF5, PSMD2, TRIM33, ACAA2, NHEJ1, FHIP1B, GMEB1, CALCOCO1, TMEM245, DNAJA2, PSMD7, CUL7, AHR, EEF1D, CDC5L, LYAR, PPARG, RPL7, SMARCE1, SRP72, EDARADD, NDUFS1, DAPK1, CCDC25, VPS51, GDAP1, IRF2BP2, TRIT1, RRN3, WDR45B, GNAS, MEAF6, PPIA, VPS25, PIH1D1, MAP3K4, RPS14, IP6K1, PLEKHF2, CYLD, DDX23, RBM45, ATE1, NELFB, SMARCA5, SAFB2, SKP2, AKAP10, GLMP, KIAA1217, GNB1L, PCYT1A, RBM23, TMX4, PLEKHM2, SF3B5, IPO9, SOD1, PHC2, SUPT16H, SPINDOC, EIF3A, YY1, CAMK1, KPNA6, NSL1, GTF3C5, CARS1, MIEN1, RRS1, CKAP5, SOWAHC, TOP3B, ATM, DDX39B, NOB1, NAA16, NFRKB, ADPRS, MYG1, GATB, FBXO7, RIOK2, PPA1, ABHD6, SNX14, UBE2S, POGLUT1, TTC9C, LRRC57, DOK1, PA2G4, INTS12, YEATS2, ORC4, PARP1, CCNH, OAT, BUB3, PIP4K2C, ATP6V1A, BRIX1, SLC25A13, WBP11, CIAPIN1, HEATR5B, PPP5C, PC, SLC30A9, EIF5B, TOP1, VBP1, GALNT14, TBC1D1, NSUN5, GSDME, FAP, ALKBH5, CDC34, LUC7L3, PHKG2, RBBP6, GRHL3, RBM28, RPS18, SYNRG, SH3YL1, MED27, KNOP1, HSPD1, DPP3, FBP1, CLYBL, TUBGCP3, NAPG, VWA5A, HDAC4, HIRIP3, ADI1, IGSF8, PSMD3, UTP23, MBD2, GSTP1, SRSF1, SETD1A, MLYCD, CAMK1D, CDIPT, STAM2, CCAR1, SNU13, IFT27, SMG8, BLOC1S5, PRKAR2B, TMEM161A, MRPS5, PBRM1, ZNF512, YBX1, NFATC2IP, LSM4, SIRT5, RBX1, WDR12, RSRC1, BIN3, DDB2, CPSF6, IFT74, ARVCF, LTV1, RPS15A, TIMM29, FADS2, PPCS, PSMG1, RBM39, CUX1, DGUOK, LSR, SLC39A7, SNRPE, ELF3, REEP4, SMAD4, SGTA, NUP107, CPTP, KLHDC4, MPHOSPH8, ADAR, PSIP1, SRXN1, RAN, ZNF346, KIFAP3, LGALS3, KLHDC7A, NDC1, ABCF1, MSH3, EIF3M, TKT, TOMM70, DNAJA1, OSCP1, XRCC5, RBSN, KEAP1, SNRPD3, ECH1, ACTN4, ZBTB7B, ATP2A2, ISG20L2, EED, AFG2B, CHMP6, CHD4, ARHGAP10, CCDC43, NR2C2AP, CUL1, TAOK2, CFDP1, FOXK1, SHC1, MACROH2A2, PAK1IP1, CLK2, NOP56, PRAF2, NAA25, ACAP2, HNRNPM, PRDX2, AMACR, IDH3A, UBE3A, EXOC6B, TRAPPC6B, RARS2, OXCT1, INTS13, CENPB, RTF2, EIF4A3, OARD1, GCFC2, MMAB, YRDC, LRRC40, PTMA, TXN, CTR9, HSPA1L, RSL1D1, MTCL1, SLC49A4, CCNL1, RPS7, DOCK1, POLR1D, USP24, CTTN, MED14, TMX3, TUBB1, RNASEH2B, UMPS, UCK2, GAB1, C12orf43, RPL21, SPICE1, C1orf122, PAXBP1, VMAC, TRAF2, AHSA1, TTC38, CCAR2, THAP11, HIBCH, HDAC2, PGM1, NIT2, PHLDA2, RPS3, C8orf82, AURKB, LRRC1, BAZ1A, DHX37, DAAM1, MAT2A, RPLP2, H1-1, RACGAP1, PRAG1, PSME3IP1, GSTZ1, PKP4, PANK4, KPNA2, KIF11, TEFM, CCT6A, U2AF2, PUM1, COMMD2, AJUBA, HSPBP1, IGF1R, LGALSL, RPL4, EGFR, DRAP1, UXS1, TMPO, DDX46, STAG2, MT-CYB, GSK3A, EIF4H, CPNE3, HPS3, DNAJA3, FTL, TBC1D17, QSOX2, URI1, EPS8, NPEPPS, INTS15, UBR4, RPS8, PSMB5, PRXL2B, MTHFD1, TBC1D24, RNMT, CLCN3, NDUFA5, RBMX, DDX54, YWHAH, DDX42, HSPE1, DOCK8, NBEAL1, XPO1, C9orf78, QRSL1, PPP1R7, KPNA1, CIT, CAAP1, ARHGAP6, PSMB10, NUDT21, HMOX2, YTHDF1, CIC, KDSR, COPS3, SND1, FAM3B, PTDSS1, MMUT, TMEM259, ACACA, SENP3, ABCF2, CAPRIN1, ZC3H15, UBE2G1, AUH, EIF2AK2, MRPL55, DDHD2, MAGED1, C1orf50, ATP2C1, ATP6V1G1, TCN1, POLE4, GGA1, DPH2, IRGQ, SMC3, BMS1, DIMT1, MRTO4, MEMO1, PHIP, GORAB, ILF3, ECSIT, LIPE, RPL13, CHD3, TRAPPC1, NDUFS3, NDUFAF7, NDUFS2, LCMT1, BRD1, TIMCC, KHSRP, TBC1D20, AKAP11, C2CD5, PPIG, STIP1, EPG5, NEK7, TPK1, PRPF18, UROD, TBCA, ARG2, FOXRED1, ZNF326, PRR14, TIMM21, TRA2A, NIPBL, MRPS34, ME3, RPS16, ROCK2, TASOR2, MTIF2, MRPS7, API5, HYPK, COMMD8, WDR26, PPIB, ERO1A, IL1RN, SEC22A, OLA1, FEN1, PCBP1, LEMD3, CISD2, XPO6, MYBBP1A, PEBP1, DARS2, SRSF11, SIRT3, TRIP6, ARHGAP35, WRN, RXRA, ASAP3, DCAKD, MRPS25, RBM19, UQCRC2, BRD9, FAF2, RSBN1, HSD17B10, GTF2I, SOAT1, AGPAT1, ELMO3, OGFOD1, PARD3, NAT10, RPL23A, CHMP5, RPL11, WDR91, TARS3, FN3KRP, HSD17B7, UBE2M, NAA10, NDUFB5, SELENOI, RPN1, ARK2N, INPP4B, KIF16B, SACK1C, WEE1, DHX9, UGP2, TRIM11, BECN1, NUCKS1, PSAT1, RPL37, LANCL1, PHB2, PRDX6, BCKDHB, ECPAS, HAX1, RPS6KA3, DPY30, DECR1, GNL3L, RCOR3, RPL18A, ANXA11, MPG, H1-10, USP10, TBCC, BAD, RBFOX2, DKC1, OSBPL1A, AQR, GCHFR, RTRAF, PEAK1, GALNT2, AKT2, CASP7, GAS2, DOHH, PARK7, KCNJ15, DPY19L1, DDX41, DHTKD1, ARAP3, DFFA, EIF4A1, EIF4G2, DEGS1, RANBP1, LZTR1, TGFBRAP1, MAEA, ZNF830, UGGT2, RBM12, PSMD8, COPB1, MRPS23, RPAP3, UBE2Z, ANP32B, PTBP1, SELENOO, LARP7, PSMD6, MSH6, RCC2, NTPCR, CMSS1, STRN4, NCBP3, TTC17, FPGT, ESRP1, SUGP1, LAS1L, TBL3, KIF13A, PITPNM1, EIF3D, UBA1, EEF1E1, MRPL39, ARRB1, DYNC1H1, CNDP2, CLTC, RPS27A, AKR1B10, NAA15, NDUFB8, AP2M1, STRN3, FBL, SRCIN1, HMGCL, STX6, DPF2, MTA3, BCAS2, SRSF2, ATXN10, UHRF2, NUSAP1, OXSM, SURF1, ARHGEF18, TPI1, OTUB1, FAM120B, EPS15L1, UQCC1, ANKRD10, RBM5, ANXA7, MROH1, EIF5, TOMM22, WDHD1, SACK1D, TBL2, MKI67, KXD1, PCBP2, IMPDH2, TJP3, DHX57, SRP9, TPD52L2, C17orf75, DYNC1LI1, SCRIB, RALGAPA2, ASPSCR1, GABPA, ZMYM2, UBE2R2, CCT8, CRIP1, UPF2, PSME3, RNF114, LZTFL1, IMP3, RFC1, MCC, HACE1, NHERF2, AKT1, PRPSAP1, APRT, TAF15, SCAF8, STX17, PDCD5, MYO6, WDR33, IPO8, ID1, IGF2, ZER1, GLYR1, RCC1L, CBX3, SLC25A12, GHITM, CDKN1B, CASP9, RUVBL2, MAP4K2, MTOR, KTN1, ADCK5, GIPC2, NUDT16, HCFC1, APEH, TIMM50, MBD1, SPC24, FASTKD2, NME6, MAPK13, EXOC2, RAB2A, BOLA1, QTRT2, YTHDC2, MRPL47, MTO1, EHMT1, POLB, SMNDC1, RPP25, RNF40, DHX15, PES1, FLAD1, DDX56, TIMELESS, UBE2L3, CLPP, SUMF1, DDX3X, CRYZ, UHRF1, MANSC1, RHOB, INTS1, TXNDC12, TMEM263, LSM3, PRKD1, YJU2, DHX38, EIF2B3, HMOX1, ARHGEF40, MAU2, LACTB2, TAB1, CNOT9, KLF5, MAT2B, PDK1, SRGAP2, ANKRD50, VPS37C, PRKAB1, RAPH1, CCNB1, WDR7, DCTN2, C1QBP, PARP10, PEX14, WDR59, PPP4R2, ESRP2, HNRNPF, LSM14B, CUL3, RNASEL, ERBB2, PSMA2, HADH, FBXO22, MRPS24, KLHL22, LANCL2, RRAS2, TEX10, TOE1, UTP6, HAUS6, PPP1CA, ADNP, DHFR, SPNS1, NUP155, SEC63, H1-0, CACUL1, POLD2, SFPQ, PEF1, MOCS3, CASP8, HSPA2, H1-3, KCTD5, PLA2G4A, ELOVL1, PUS1, YTHDC1, TBC1D9, UTP20, DNAJC9, MMP7, PGPEP1, TRAPPC10, MKLN1, PAPSS1, CHORDC1, GTPBP1, CXADR, TSTD1, TRNT1, PEX13, PSMA1, GTF2B, HNRNPH2, EEF1G, STUB1, LRSAM1, DNAJC17, SNRNP40, TIMM8B, CYP51A1, MORF4L1, PICALM, NSD2, C15orf40, NCAPD2, PAFAH2, ZMYND11, RAD21, SH3BP1, E2F4, MYCBP, GTPBP4, CDCA8, RPL23, BLOC1S1, LPCAT3, PPIF, HCCS, ACSF3, GRK2, LIG3, PSPC1, MSH2, NUP205, SERBP1, FXYD3, DAP3, YLPM1, GCLC, AFTPH, TFRC, RRP8, UBE2I, LRPAP1, KIF1B, WIPI2, SMG7, PRKDC, XRN2, CDAN1, EXOSC8, GPRC5C, EPC1, ARL3, PSMA5, PPP6R3, VPS35L, CTNNB1, SMPD4, SRSF9, NUP58, TUBA4A, PARG, LARP1, USP48, TYK2, LRCH4, PTPN2, RTCB, CLPB, SLC66A3, RRAGC, SRBD1, HNRNPD, LPA, CDK16, ELP3, SAMD4B, IRF3, DHX34, ATP1B3, TMEM201, ARFIP2, AP5Z1, MOCOS, DDI2, RANBP2, CTDSPL2, ANK3, PTBP2, ZC3HC1, CREB1, CWC22, CLP1, CBX1, MPHOSPH10, PIK3AP1, CADM1, KPNA4, PSMC6, MAPK8, ISYNA1, RPF2, RALB, LIG4, SLC25A46, B3GLCT, PPP2R2D, AP3B1, ARFIP1, GEMIN5, ATG9A, HSPA14, INF2, ZMPSTE24, FDFT1, TBK1, BTF3L4, KANK1, ACYP1, AHCY, PAICS, PRPF19, RBM15, MRI1, NUP214, GPI, CAMSAP3, CDK2, IGBP1, GINS4, SYF2, PRPF38A, KPNB1, EMC2, AIP, DYNC2H1, PTGES3, THOC1, PIN4, INTS2, SART3, HMGCS1, RIPK1, TFIP11, NCALD, RHOT1, METTL13, SMCHD1, MTFP1, LIMD1, PLXNA1, GOLPH3, MTHFD2, PRKACA, ACIN1, EXOSC2, PWP1, ERCC1, MECOM, RPSA, TAF6, CDC16, POLG, PLEKHA1, RBM42, RIMOC1, DDX17, STRN, PDHB, PELO, ERCC6L, TARS1, MED4, SEPHS1, RRP15, CSNK1A1, IRS1, UPF1, GRWD1, MRPS11, CCDC22, PSMD5, CNOT10, TMEM260, PRKCA, EIF4EBP2, NPM1, AVEN, DUSP12, AGPAT3, HSPH1, PCBD1, UQCRH, DQX1, GRB7, COPZ1, COASY, YWHAQ, LDHD, PIK3R4, METAP1, PREP, RANBP6, DHX16, NDUFA9, SBNO1, SEC22B, NUTF2, GGA3, GTF3C1, SNRPC, INIP, COPS6, MSTO1, AAAS, CIP2A, SLC39A10, POLR1F, NKIRAS2, CSDE1, SARS2, COX6B1, MTMR2, TXNL1, ANAPC2, PPIL2, RIF1, CDK12, VRK3, BRD4, POLD1, CPSF1, YWHAE, SSB, CYP24A1, ZNF768, GFOD2, AKAP1, B3GAT3, PTPRA, ABCC4, UBE2O, IARS1, PLEK2, HSF1, AGAP2, TMEM109, PDHX, MB21D2, CPOX, DTYMK, PM20D1, DNMBP, SSH2, HNRNPK, POLR1E, ISOC1, POLR3A, CFL1, PEX19, GAA, BIRC6, RANGAP1, EIF2D, TRIM32, CACTIN, CLIC6, RBBP7, RPL9, SRP14, DAGLB, HNF1B, ZNF385A, BCAR3, GATAD2B, MRFAP1, TFB1M, MCM4, GNPTAB, PUF60, ATAD2B, HSPA8, MORC3, DPH1, COA7, HDGF, REEP3, FKBP10, UBE2C, RPL7L1, HNRNPUL1, AMT, TERF2, RBBP5, UQCC3, SPP1, DCP1B, SART1, EMC7, USP34, TARBP1, CREG1, TOR1AIP1, ULK3, ELAC2, POLA2, FASTKD1, GPAT4, CCDC51, ARHGDIA, NRBF2, COMMD4, SF3B1, SNRPD1, ZNF622, KHDRBS3, DLST, AP3S1, MCM7, CTPS1, TSEN54, GPD1L, PDS5B, CCNY, TAF9, RCE1, PPP2R5D, HOOK1, HDAC3, DNMT3A, HID1, DNM1L, MTR, SRRT, NAA50, CHP2, PSMD1, EIF1, SF3B6, NNT, G3BP2, SNRPA, GATD3, DBR1, MIX23, ZNF706, NOP14, TADA1, THRAP3, UNC13D, MRPS21, KIF2A, MRPL16, UBE2K, UNG, DHX8, FN3K, AFG3L2, ARMH3, METAP2, VPS26A, DHX35, PSMD13, MRPL13, GATC, MTHFR, EXOSC3, HNRNPLL, ATL2, SRRM1, RIOX2, OSBP, GLA, EXOC7, SNAPIN, RPS9, NRAS, DDX49, ATIC, PRORP, CAT, ACSS3, FYCO1, NAXE, SLC25A11, MRPL41, AGPS, PDE12, ATF7IP, PGS1, ADGRG6, SAFB, RPL38, GPALPP1, OCIAD1, PCM1, CUL2, RPL14, ADGRG1, MACO1, GLB1, OVCA2, RPS28, TRMT1, NSUN2, BBS7, TRPV4, MSI1, TRMT6, RPUSD2, MAP4K4, CCDC124, BROX, AP3D1, ABHD10, EMC1, GDPGP1, NHSL2, HNRNPU, ZDHHC5, DUSP11, DDX1, NAE1, MAVS, ITGA2B, POP1, BRMS1, DARS1, PDS5A, EBP, NIP7, ZC3H18, BRD8, PHF6, PSMA6, ARMC8, CERS6, MBNL1, PTBP3, PIR, TK1, FYTTD1, TTC1, PRKAG1, PSMD10, CYRIA, GADD45GIP1, PNN, GINS2, ANO10, PNKP, PTPRS, INTS11, EP300, ENY2, SRRM2, DCUN1D5, MGAT5, DRG1, CDK1, ABRAXAS2, KYAT3, CCT4, CHCHD2, SCYL2, SCO1, ILF2, GMEB2, PRPF6, STXBP2, PPP1CB, SCAF4, CSE1L, CASKIN2, NOTCH2, FERMT1, CEP170, KRR1, INPP5F, GP1BB, HSPA12A, STRIP1, VANGL1, UGDH, MT-ND1, TAF6L, TMCO4, SLC12A7, BCAM, DHCR7, HM13, MACROH2A1, SET, MTREX, RFC5, RPS6KB2, TUT1, DR1, FARSB, USP28, RBM27, MBD3, PUS7, DPH5, SF3A2, RTN4IP1, DDX50, UXT, PHB1, NFKBIB, SLC41A3, NCLN, AHCTF1, INTS9, IPO5, GSR, RPS2, MLLT1, COPS4, STAP2, PFKM, TIMM8A, PSPH, SF1, ABRACL, ZNF428, STOML2, GOLT1B, XPR1, BLOC1S6, SRPRA, RACK1, ATAD3A, CASC3, BID, CEP55, ANKRD49, GNG5, EIF4G1, GPN1, TNPO2, MED21, DDX59, PLIN2, CYC1, TMEM87A, PPT1, PDRG1, CD2BP2, RBBP4, MRPS17, ECHDC3, ABTB3, THOC2, STRAP, IFRD2, L3MBTL3, ADSS1, DNAJB11, TSSC4, COXFA4, WAPL, ATRIP, UMOD, STK24, PRPF38B, LARP4B, COG4, SNW1, LRP10, FKBP8, SREK1, PPM1G, ANKIB1, AP3M2, ERCC3, CAND1, PCMT1, ANP32E, DAXX, PDZD11, UTP25, HACD3, WDR70, MRPL11, EZH2, DCUN1D1, MYCBP2, NPEPL1, FBXL20, DCTPP1, GLO1, ATP5F1D, FNTA, SF3B2, WDR74, RAP1GAP, PRPSAP2, GTF2F1, TIMM10B, NUCLEOLIN, SIRAL2, TOX4, NUDT5, XRCC1, FCHSD1, BTAF1, ABI1, BAG6, BLOC1S4, PPP2R5C, ASCC3, PSMC3, TBCE, ANKRD17, PAFAH1B2, FUS, LYPLA2, CORO1B, SNTB1, HPF1, FAM120A, EMC10, USP14, SRCAP, HIGD2A, SEPHS2, RPS6KA1, GOT1, TPT1, GLOD4, BRAF, APOBEC3G, CHD7, VPS37A, PAQR7, SHMT2, TMED5, TSC22D4, TTC4, UBR7, NHSL1, ZNF574, DGCR8, YTHDF2, TOMM40L, YWHAG, RRP1, UEVLD, LSM14A, DIS3, RAB10, UFD1, TIA1, TOP2A, GEMIN4, WIZ, NOL6, DDX52, STK38L, PFN2, COPS2, COMMD5, KHDRBS1, MPDU1, NAA30, SIRT1, MED24, PDE6D, ADPGK, GNL3, PEX3, TOMM20, HNRNPAB, EP400, FAU, SELENOH, SESTD1, RPS13, MAPKAP1, COX15, CEP250, DHX40, KIF4A, NEDD1, SEL1L, HAUS8, OPLAH, PPIL3, EIF2B5, MCM5, DPP8, NECAP1, PTGR3, ACAT2, RPL31, EIF2S3, CAPG, EIF3K, PDE4D, SNX8, MTHFD1L, ECD, MGA, DDX6, PPP2R1A, VPS33B, PTK2, YBX3, FAHD1, ORC3, FTSJ3, OMA1, EPPK1, RPL18, KIF5C, SRSF7, HSPA9, NT5C, MTA1, NCAPD3, RABGGTB, ACADM, INPP4A, C1orf35, CRIP2, IGHMBP2, PCNT, RILP, RPL19, GRTP1, UFC1, EYA3, PURB, ANO1, GGT7, RCL1, IDE, TOP2B, CKAP4, MTFMT, BYSL, NCDN, MVK, SNX1, HELLS, COPS5, MORC2, NSUN6, ARMCX2, CLASP1, RAD23A, PPID, TRMT61B, KARS1, SAP30BP, NOC2L, PPP4R3A, MRPL46, KDM4B, LASP1, DDX21, TM7SF2, CARD11, TNPO1, TRAPPC3, SAMD1, UBR1, RAB3GAP1, XPO7, PHAX, NSDHL, PSME2, TTC5, ESS2, URGCP, NSMCE3, TRIM28, NISCH, PABPC1, MCM6, INCENP, RNPS1, USP54, NUP50, GABPB1, ELP6, FXR1, PARL, TPMT, APEX1, GRPEL1, CS, HADHA, TMED8, SETMAR, KDM5A, SHROOM2, RANGRF, PBK, CYP1B1, JMJD6, PIK3IP1, NAA20, CDK4, PIP4K2B, ANAPC5, LPCAT1, HNRNPA0, DERA, RPL24, NOP2, PFDN6, CRCP, GABARAPL2, PTPMT1, ATP6V0A1, THUMPD3, CCDC50, PYM1, ACP5, HARS1, BANF1, RANBP10, RPL27, ACTR10, SDCBP, MAN1A2, FGD3, CDC42EP4, SMG6, UNC93B1, ZFP91, DPY19L4, FZD6, WDFY3, ZNF384, TTC28, PFDN5, KRT71, POLA1, NEO1, APOBEC3F, BRCC3, TGS1, ASCC2, PIN1, INPPL1, CAD, ARFRP1, CPSF3, DIP2A, TCP1, CRK, ARGLU1, TRAP1, PLCG1, THOC3, GNL1, TM9SF1, G3BP1, DERL1, FIP1L1, PDIA6, MTX1, MCMBP, QNG1, CARM1, MRE11, SDHA, ACTR1A, SUN2, HIRA, DPAGT1, KNTC1, TRMT1L, NIPSNAP2, APTX, RPL15, TSFM, RDH10, SSRP1, UBAP1, PRDX3, PACS2, NDUFV2, COMMD1, DNTTIP2, THOP1, UNC119B, RUSC1, HNRNPA1, NAALADL2, CYP4F11, NSFL1C, CBLC, SH3GL2, TMEM62, AKAP8, NIFK, UBR3, ELAVL1, URB2, OSBPL2, ARMCX1, TARDBP, REEP6, DHX32, FSTL1, NYNRIN, ST13, DPCD, SNIP1, TSEN34, COQ9, PRPF8, RCN2, EIF3E, DDX27, TERF2IP, PPFIA1, SHARPIN, SMYD5, MED12, NLE1, EEF2, COMTD1, ACBD6, BAZ1B, DCPS, GATAD2A, GAR1, NT5DC2, LRRC59, MAP3K2, PAF1, SMPD1, SLC7A5, RBPJ, NPRL3, SF3A1, PABPC4, PRMT3, MDC1, RPS12, PEA15, MAP2K6, WDR43, UFM1, POLR2H, CENPC, PRMT9, CASP3, ATAD2, RPL7A, PRPF31, CRTC3, HNRNPL, PUSL1, CRH, PPIP5K2, DAZAP1, NLRX1, DMXL2, GIPC1, BRD7, BHMT, SRSF5, MRPL37, MED10, TAF4, DNAJC7, SMPDL3B, WDR75, CDC42BPB, MFAP1, TRA2B, TAF2, AIFM1, FIBP, DEPDC5, INTS7, XPC, YKT6, ECE1, RO60, RETN, MPRIP, PAPOLG, PHGDH, TEAD3, PRRC2B, CYFIP2, TWF2, NOP53, HARS2, HSP90AA1, RPS5, PHF8, PAWR, TAF7, PRKRA, SCYL1, ALDH3A2, SEC11A, PSMA4, HNRNPUL2, GLCCI1, KHNYN, ATP6AP1, LZIC, PPIL4, CAB39L, SMAD3, TBC1D8, DOP1B, AKAP13, COQ5, GTF2H3, UPF3B, SZRD1, TENT2, YARS1, ASF1A, CARHSP1, ALDH6A1, U2AF1, SRP19, MTMR12, APOO, UBE3B, DPP9, SMARCA4, GCDH, PTGR1, ATP13A2, CNOT4, SUZ12, RNF181, GNPTG, TRIM25, PIGG, ZCCHC8, CTNNBL1, SLC25A19, ELF2, CSTF2, FAAH, CRADD, EFHD1, UTP3, TUBB, RPL10A, ACY1, BUD23, CSNK2B, CYP27A1, PPM1H, CBX5, POLR1C, TIMM17B, PGP, TMEM94, TCEA3, USP8, ATG2B, PIP, FASTKD5, TSLIG3C, GPATCH1, TIMM13, RPL12, KBTBD2, SMAP2, PDIA3, ZMYM3, RPS29, GBF1, MED22, RAB8A, SDAD1, TAMM41, HSP90AB1, ERI3, HDHD5, NECAP2, PDE5A, MRM2, FOXP1, RAVER1, PRPF4, RGS10, TEAD1, RUFY2, GLE1, TFCP2, LARP4, RPL27A, ABCE1, NUP160, EPRS1, GAPVD1, HNRNPDL, GFM1, ABHD17B, PIAS4, COPS8, RPL6, NFYB, HNRNPH1, TAOK3, SAR1A, UBE2N, NOP58, GDI2, CPT1A, MGMT, GORASP2, CCT3, SSU72, KMT2B, TCERG1, POLR2L, ESRRA, LMTK2, NUP133, UBE2Q1, MRPL3, TTC39A, CCNK, PLEKHF1, UBE4A, LRRC47, AARS1, PSME4, GMPS, NOLC1, HMGB1, MCM2, FKBP2, COQ7, EFTUD2, PLVAP, SDHB, KIF22, TUBB3, ARPC3, BLOC1S2, HLTF, THTPA, NCBP1, VPS39, XYLB, RARRES1, NAP1L1, ITSN1, GIT1, GART, DNAAF10, YIF1B, NUDT8, ARHGAP23, CYP1A1, NKRF, ENPP4, MAD2L1, RPS19, PDHA1, H1-4, PDSS2, DIS3L2, MT-CO2, PPP2R1B, TNRC6B, EIF3J, GET4, NOP16, MASTL, KAT7, GRHL1, WDR36, CNPY2, WAC, RPTOR, GTF2H1, NACA, XYLT2, DHRS7, RPLP0, AGA, CCT2, ALDH7A1, SYMPK, IFT172, FAM120C, TTI1, INTS5, GHDC, POLG2, SSH3, CWC15, TJAP1, LDHB, MCFD2, YEATS4, KLC2, SUDS3, GAK, DDX5, TBC1D15, NBAS, THYN1, CPSF2, ZSWIM8, DNAJB12, SLC1A5, DIAPH2, COPG2, PATZ1, STMN1, RPA1, PPP1R3D, POLR3B, RNASEH2A, PREB, GGPS1, HNRNPH3, FKBP3, DDAH2, FBXO21, TRIP4, NCOR1, MED1, CD36, N4BP1, HK2, IMPACT, EIF4G3, SLC38A2, CAPN13, SF3B4, EIF2B1, NCAPH, XRCC6, LAMTOR2, RPS4X, AFG2A, MEST, MLEC, MSI2, FRG1, PPIH, UBAP2, SYNCRIP, GTF3C2, RBL2, COCH, PTRH2, MPI, ATAD1, PHF14, BCAS1, TTC13, RMND1, CEBPZ, PRPF39, KDM2A, SNRPD2, RBM26, GOSR1, ADISSP, CYB5B, ATP6V0A2, AKT1S1, MTG1, SMARCAD1, EXOSC5, LRRFIP2, WRAP53, RAB21, SFXN4, HNRNPA2B1, KDM2B, IFT140, GIT2, PHAF1, KIN, SNRPG, STRBP, USO1, VAPB, PSMB2, TRUB1, LYRM4, TRMT5, CPM, HNRNPR, BCKDK, PCK2, TXNDC17, RAB7A, FUBP3, LIG1, XRN1, TRMT2A, PSMD14, HMGB2, PELP1, CASZ1, TMEM102, UQCC2, RPL13A, BORCS6, RPUSD3, GSPT1, HSPA6, POLDIP3, PPP2R5A, NONO, SNRNP70, HUWE1, DDX39A, PON2, ROCK1, PLCD1, CTBP2, XPO4, HDAC1, DDX24, GATM, SRSF3, FHIP1A, USP39, EIF2AK4, HBS1L, ANAPC4, NOA1, CHTOP, TSC1, EIF2B4, GPC1, HYOU1, ABCB8, BCCIP, NUMA1, SZT2, NOC4L, SPEN, PSMB3, INTS8, DTD1, ARL6IP6, TPR, LMNB1, NDUFAF5, IRAK1, TUBA1C, GCN1, AURKA, PKM, TKFC, ARCN1, SNRNP27, RFC4, ACOX1, WDR46, UBE2G2, GNL2, NCOA3, EDF1, PDK2, ABLIM1, TCF20, ADD2, ACAD9, MGLL, NUDT16L1, CIZ1, KMT2A, ARFGEF3, CIRBP

Column: 13045_2022_1291_MOESM19_ESM.xlsx-Table_S7A-Unnamed_16
Genes (435): OASL, INPP5D, LTF, PARP9, HLA-DPB1, ICAM3, MYO1F, CCDC88B, ALDH3B1, PIEZO1, IFIT2, STXBP5, SAMD9L, RHOG, SKAP2, SLC25A1, TBXAS1, CACNA2D1, EXOC6, MYO1G, HLA-DRB1, MED11, BIN2, GZMK, RAB29, BTF3, ALOX15, PSMA7, PTPRCAP, UBE2L6, CSNK2A2, WARS1, MAN2A1, GLIPR2, IFITM1, DPM1, C4BPA, MX1, CHM, PPP4C, PNPLA6, ZC3H14, CCS, FKBP5, SPCS3, CUTC, NAIP, SOD2, ABI3, APOL3, HLA-E, GUK1, LSP1, HSPA5, PSMG3, RIGI, CLIC2, CLC, XPOT, ACAP1, ACP2, PARVG, EVL, NCEH1, PRKCB, ABCD1, CDK13, GNG2, ICAM1, MTCL2, PSMB4, EIF4ENIF1, PLG, CZIB, LYSMD2, HLA-DRB3, RPS11, BLVRA, STING1, CYBB, CGAS, SNX2, SAMHD1, BIN1, LPIN2, NFATC2, MRTFA, ELMO1, HLA-DMB, HLA-DPA1, S100B, STAT2, PTPN12, IFIT3, PPWD1, FYB1, LRRC15, CLN5, TYMP, TBC1D10C, THEMIS2, DOK2, FAT2, GALC, VMP1, ATP6V1B2, MAP2K2, APBB1IP, NCBP2, CCM2, CDV3, NCF1, MACF1, CAP1, GLDC, PTPRE, SPG11, LBR, CD163, TLR2, GNS, DNAJC3, SNX30, ARHGEF6, LPXN, OAS2, PALD1, ACE, IFI35, PSD4, HLA-DRB4, FGD2, AFAP1L2, ABCA1, SH3KBP1, TAP2, S100A2, GK, STAT1, WIPF1, TBC1D13, APOBR, ATP6V1D, PML, TAPBP, ATG3, GRAP2, PLS1, TP53, OLFM4, RMDN2, ATP6V1H, IFT25, NEU1, MMP9, PLD1, RPS6KA4, ELL, IL4I1, OGFR, GBP5, BCL3, NCK2, DPYD, ZAP70, ANKRD52, ARL15, PTPN7, COTL1, PHRF1, STAT5B, GLRX, HLA-C, MAD1L1, NMI, FBXO6, SEMG2, SUB1, DEF6, IFIT1, RIPK2, ARHGAP25, HCK, SHKBP1, EPX, LIMS1, CELF2, GBP1, PDF, ELF1, LUZP1, ADA2, FBXL18, TUT7, ZC3H7A, ACTR2, DMAP1, PSMA3, STAT3, PTDSS2, IFIT5, GMFG, NCKAP1L, BST2, GSDMD, PLEKHO2, WASF2, ZC3H11A, PLCG2, ARAP1, ATP6V1E1, FKBP15, DOK3, PFN1, DDX60, CORO1A, KCNAB2, ITGAX, TAPBPL, PLS3, IL16, CD38, MNDA, FSCN1, HCLS1, GIMAP8, ENTPD1, MZB1, STAT5A, HLA-F, DOCK5, HLA-B, FDPS, FBXO2, PKN1, VCAM1, GIGYF2, NFIC, DLG5, TCIRG1, CPVL, F13A1, PRG2, HLA-DQA1, GIMAP7, IFIH1, ARHGAP18, CTSG, COPG1, ITGB2, PREX1, IL18, EXOSC1, HSP90B1, PTPRC, ARRB2, ERAP2, SLC30A7, SQOR, LCP2, GIMAP4, UBA7, DOCK10, CHEK1, ARHGAP9, GCA, ARHGAP30, HLA-A, SNX6, LPGAT1, ISG15, CASP10, STAB1, TXNDC5, STT3A, SDF2L1, KLC4, DOCK4, RDH11, MPO, SAMD9, MICAL1, PANK2, MRPL22, RAP2A, APOL2, TIPE2, SCRN1, ERLEC1, LAP3, NAAA, HSPA13, UAP1L1, RNASE3, PLAU, SRPRB, CYRIB, CD74, ACP3, RASSF2, PTRH1, CDK6, OSTF1, PSME1, SLC25A20, SPCS2, ANXA3, FMNL1, PARP12, SEC24A, FMNL2, S100A8, AZU1, TAP1, PTPRJ, GUCY1B1, PLCB2, PADI4, GBP2, FKBP11, VAV1, HK3, ERO1B, USP15, HAPLN3, PLEK, WDFY4, LCP1, CYBA, RTN1, SLAIN2, RAB31, CD14, ARHGAP45, IKBKG, LSS, CBL, GIMAP1, DOCK2, GPSM3, CCDC137, PARP14, NADK, CTSC, CMPK2, RAC2, UTP14A, PGLYRP1, RFTN1, CEBPB, MED23, FNDC3A, CALR, AMPD3, LYZ, FBLIM1, MX2, DOCK11, ZC3HAV1, SEC11C, TRIM22, SERPINB10, RP2, ISG20, CD109, UBLCP1, MAP2K1, NCF4, ARL6IP4, DTX3L, RAB27A, MLKL, MPP1, SSR4, MAPRE1, BTN3A3, OTUD4, NCF2, CTSZ, LRRC8C, RASAL3, RNASE2, ARHGDIB, FERMT3, TNFAIP8, IFI44L, ENAH, RBM10, ACTR3, LYN, LGALS8, CLPTM1L, IFI44, DENND4B, DIABLO, PRG3, TGM2, ANKRD44, UVRAG, HELZ2, IFI16, UGGT1, MRC1, RNF213, LCN2, GALNT1, MMP8, ERAP1, TMOD2, SIGLEC1, ITFG1, ITGAL, BAK1, GBP4, ELMO2, ITGAM, IDO1, RAD9A, RENBP, NXF1, DENND2B, VAC14, HLA-DRA, SASH3, PSMB9, PHF2, PRP4K, CTSA, UCHL5, FOLR2, DHX58, MSN, PAIP1, CEACAM8, LRCH1

Column: 13045_2022_1291_MOESM19_ESM.xlsx-Table_S7C-Unnamed_3
Genes (210): COL6A2, FKBP7, PLOD1, ORM1, SYNM, OLFML3, SEC61G, CFL2, LBH, APCS, TNS2, PARVA, MMP12, C6, THY1, HSPB6, KRAS, VCL, COL21A1, ANXA5, TNC, TNS1, CHI3L1, UCHL1, LUM, ISLR, PDLIM3, CLIC4, KCTD12, EFEMP2, HPX, CRYAB, PALLD, FGG, ACSL4, TGFBI, SRPX, FN1, PHLDB1, PCOLCE, CALD1, SULF1, AFM, GPCPD1, SELENOM, RCN3, FGA, TAGLN, DPYSL3, TPM4, APOH, CFI, C8B, MYL9, HSPA12B, MYH10, P3H3, EHD2, BAIAP2, CILP, ORM2, ATP8B1, MRC2, SOD3, TLN1, SYNE3, A2M, PTGIS, C17orf58, NR3C1, C7, C9, ARHGEF17, FHOD1, FBLN1, CAPZB, IGFBP7, SERPINH1, P3H1, PNP, AGT, AEBP1, PODN, SYNPO2, PHYKPL, BAG2, COL1A2, C1QB, LMOD1, GOLIM4, COL5A2, SBSPON, MEF2D, MYH11, PDLIM7, SNTB2, TGFB1I1, BGN, CNN1, IRAG1, PXDN, NES, CLEC3B, TPM2, DNAJB4, VCAN, LRG1, TPM1, MXRA5, ANTXR2, MYADM, PPP1R18, RBP1, OGN, CSRP1, LBP, CLEC11A, DMD, COL1A1, LMCD1, ELN, COL6A1, ECM1, EEF1A1, LAMA4, HSPB7, AOC3, TMOD1, G6PD, SH3BP4, MMP2, PTX3, CAV1, EVI2B, PVR, MAP1B, FMOD, ACTBL2, ASPN, TLN2, CPZ, FBLN2, HRG, VIM, DES, APOC1, FLNC, DCN, PRKG1, SGCD, COL8A1, FGFR1OP2, ITGA5, PPP2R5B, PPP3R1, NNMT, SERPINA1, HTRA1, HYCC1, SERPINF1, MYLK, C11orf68, GNB4, CLIP2, SMTN, TNXB, SPON1, NAV1, MMP19, APOE, COL14A1, ANXA6, AMBP, PADI2, GET3, A1BG, COL3A1, EMILIN2, WAS, CD81, EMILIN1, MYL6, COL6A3, ACTN1, NXN, DYSF, FLNA, MFAP4, TIMP1, SYNE1, SORBS2, THBS2, DUSP3, CTHRC1, PLAUR, DPT, P4HA2, PAPSS2, PRELP, P3H4, CALU, PLXND1, NCK1, LTBP1, ITIH2, FERMT2, TIMP3, CRTAP, CORO1C, VTN

Column: 13045_2022_1291_MOESM19_ESM.xlsx-Table_S7C-Unnamed_5
Genes (22): UCHL1, DMD, C6, ANXA5, MYLK, HTRA1, ATP8B1, PLOD1, DYSF, CAV1, CD81, APCS, CFI, PRKG1, G6PD, PXDN, PAPSS2, FLNC, P4HA2, PHYKPL, ACSL4, FLNA

Column: 13045_2022_1291_MOESM19_ESM.xlsx-Table_S7D-Unnamed_0
Genes (756): LENG9, UMOD, TMEM11, CYP51A1, ETFDH, KLF5, TRAPPC6B, RRP1, GGT7, PPP1R37, PALS1, TC2N, HPGD, SLC30A1, NOL8, TGFBR3, COQ10B, TBCK, STON2, NBEAL1, HSPA1L, CAMSAP3, SLC49A4, FAM20B, NTAN1, MRPL51, CDC42BPG, ANXA10, CUL5, COX6C, PROM2, SDCBP2, IVL, MAN1C1, FAM120B, SLC30A9, ITPKC, COQ6, CDC40, MRPS24, GOLGA7, LIMD1, CAPNS2, KCMF1, PEX19, TMEM192, NDUFA7, FARP2, MRPS14, SEC61B, ERMP1, PTGR2, BROX, EPPK1, ST3GAL1, CYP4F12, UGT1A10, CENPV, TRIM5, IRS1, ARL6IP1, METTL26, ZMIZ1, ACOT11, PAK1, OXSM, CTNND1, RDH14, TESC, RPL26, MTX3, ACSF2, BHMT, MEPCE, RBM33, DNAJC16, FAM162A, LDAH, TMEM68, PATZ1, TMC6, CHD3, STAP2, CYP4F22, JAGN1, ITGB6, PYM1, PCCA, HECA, OMA1, IFT74, GPAT4, DPH2, TTC9C, DHODH, FGD5, YIPF6, ABRAXAS2, APOOL, ARID1B, NADSYN1, CDC42EP5, INSR, SLC9A1, ARHGAP27, SUZ12, HEXIM1, UBXN6, RANBP10, GDPD1, CLP1, LSM6, LRATD2, MTG1, HSD17B8, GATAD2A, PARD3, TBC1D8, PLEKHA7, BAZ2A, CYTH2, LYPLA1, POF1B, PGPEP1, SH2D3A, ARVCF, USP3, ZPR1, PPIF, EML2, KRT13, HIBCH, FZD6, PTPRF, WDR13, CNOT6L, RABEP2, FABP6, CARD11, TSPAN15, LY6D, POGK, SGPL1, MAPK13, GAREM1, WFS1, PLD2, VWA8, ARK2N, ARHGAP32, TRAFD1, FRMD8, TSC22D2, NDUFB4, GRHL1, AHCYL2, PTPN3, ATP5MK, EFNB1, RNASET2, DCAF5, PLEKHA1, FBXO3, GSTZ1, NOP10, DNM2, CYB5A, FNBP1L, PTPN13, RBBP8NL, FGGY, MTCL1, RPS29, NECTIN4, SH3YL1, MT-CYB, TGS1, PATL1, TRIM27, PPP2R2A, ANKRD50, ST3GAL4, NDUFA13, GDE1, DDB2, KGD4, PGAP1, SAMD1, ACSL5, LIMCH1, REEP5, PDZD11, CXADR, NDUFA12, CBR4, CA9, ZMYND8, GPX2, PACS2, MYO6, LRATD1, PKN2, SPG7, CHP2, TIMMDC1, STX3, INAVA, ARHGAP10, COQ7, VSIG2, ECHDC1, SIPA1L3, SPTA1, NKIRAS2, NDUFA6, URI1, PBRM1, NOTCH3, APTX, TMEM40, STX18, HMGCS2, LYPD3, METTL17, SCP2, EIF4EBP2, HAPLN1, RXRB, RRP1B, CCDC86, CYP3A5, DECR1, CPT2, INPP4B, HSCB, TMEM94, HBG2, AGPAT2, TMT1A, TRABD, TOP2B, PLA2G4F, DPP8, STEAP3, YY1, RBBP6, EHD3, WNK1, TANC2, SOWAHC, KLHDC7A, NDUFB11, MCC, TMEM63A, YTHDC2, SLITRK6, CHD2, CWC15, GHITM, ALDH1L1, BICDL2, SCO1, ELP2, UQCC1, DPAGT1, RBMXL1, UBE2V2, GGA1, ELF3, SSH3, ARGLU1, DNTTIP1, WARS2, RUFY2, COQ5, SNRPB2, AKAP8, RPS6KA5, RNF113A, SNAP23, TRUB1, TINAGL1, FDX1, TJP2, ARMC6, ZNRF2, MAPK9, PTPRU, MBOAT7, BLOC1S5, HSD17B11, HOOK2, CNKSR1, RPL29, POLR3A, PCBD2, KLC2, SOS1, CIC, MMAA, PTP4A2, CAMK1D, PPP2CB, CROCC, SNCG, PRR15, ZFP91, ALOX5, GSTM3, RPL37, COX4I1, AIRIM, DIP2A, ANK1, COX15, DHRS13, PPP1R3G, CHMP6, LLGL1, SDAD1, DAAM1, DDX59, MT-ND4, ZNF687, ELMO3, FRY, MGST1, CYB5R1, NEMF, NOP16, OCIAD2, STARD10, CLN6, SHPK, PLCD1, SLC2A1, MPC2, MORC3, HDAC7, YTHDF2, RALGAPB, LSM7, UGT1A6, LPA, RPL35, MRPS18C, TMBIM1, EFCAB14, PRXL2A, XYLB, PHF8, WIPF2, CDC50B, RHOB, DCTN5, GGPS1, CLCA4, ZC2HC1A, CAPN5, DHRS2, DEGS2, PHF5A, IRAK4, PSMB6, FDFT1, MAP4K3, KDF1, DGLUCY, SMYD3, PGGT1B, TATDN1, MRPS12, TMPRSS4, TACSTD2, RXRA, S100A6, MACROH2A2, CCDC9B, ADAM9, ICA1, MIOS, MLLT1, PHF14, ZNF217, WDR59, CD59, RAP2A, EPN3, AVL9, CROT, LHPP, SPINT1, TMEM51, TSPO, GMPR2, COQ9, CEP44, CHMP1A, CD63, RAI1, SETMAR, PLXNB1, NOLC1, FRK, ARFGEF3, CEP170B, NDUFS4, PTER, PRRC2C, DGKQ, DNAJA4, CYP4B1, PLCH2, HSD17B2, KRT85, CYP2J2, CDK18, PPIL1, CASZ1, CHMP2B, ZKSCAN1, ITGA3, MECOM, CEP41, ENTPD3, NDUFV1, RNF126, BCAS1, RAPH1, PPFIBP2, SRC, VPS35, ATXN3, PLEKHH3, UQCRH, FDX2, UTP23, SPINK1, ANKS1A, NDUFS8, TRIP6, SMAD3, FOXA1, ZDHHC5, RILP, HMGCS1, MIF, CLPP, SEPSECS, CTSE, DCTD, NFXL1, RGL2, IDH1, MRPL20, PTGR1, EI24, HAGH, NDUFB7, SEMA4B, TRPM4, TNFAIP2, BCKDHB, ZRANB2, APOC1, CDH1, TFCP2, LRSAM1, UQCC3, ANO6, SGSM3, MARK2, SPATA20, GPALPP1, TMEM223, GDA, DBT, COBLL1, SLC14A1, BCAT2, ZNHIT2, KRT20, HNMT, C11orf58, BLTP2, GRHL3, SYNGR2, PRKCD, CSTB, TLE5, TNFRSF21, MED12, PRKCZ, MBLAC2, MTFR1, RMND5A, BORCS5, FASTKD5, ZNF185, JMJD7, POU2F1, SACK1F, SLC44A3, ERBB3, KHNYN, ADSS1, MRPS9, FERMT1, SHROOM2, HMCES, THBD, PRCC, SFXN4, USP8, SHOC2, PIGG, TEX264, TTC19, S100P, UPK3BL1, TRIM29, ZNF385A, PIK3C2B, GALNT14, NDUFB5, FCHSD1, LYPLAL1, SORL1, ARFIP1, BCKDHA, KRT8, MGST2, TOM1L1, YTHDC1, ESRP2, DNMBP, MEN1, GATAD2B, PLCD3, HEATR5B, UFL1, ABAT, SF3B5, ASPH, MRPL46, CRTC1, SMUG1, WDR37, FBP1, CCDC127, LDHB, MARCKSL1, KDM5A, MAOA, FAM3B, NKRF, NSUN6, SYTL1, HGS, FKBPL, ENY2, DUOX1, ADAM10, GNG5, KRT80, TAOK2, LSR, LIN7C, SHARPIN, MRTFB, PTPRM, CRYZL1, CA12, TIMM10, SHROOM1, C4orf33, MST1R, HMGN1, RDH13, CLDN7, GATC, DMAC2L, NHSL3, KRT19, DHRS7B, JAK1, RBM7, TMC4, DGKA, RALBP1, OCRL, NDUFV3, YLPM1, CLTB, COMT, AGPAT5, MRPS2, POLR3B, CRTAC1, NSDHL, ABHD17B, PCDH1, PARS2, KYAT3, PLPP1, PKP4, APOBEC3F, UBR3, IRF6, MAP7, SH3BP1, ACY1, AGPAT3, PLEKHA6, NUDT9, CYP4F11, ZNF384, MRPS16, TRIM4, FHIT, CSTF2T, RTN4IP1, TBC1D10A, PADI3, ATG2B, DDR1, THEM6, ACYP2, LRRC41, CIB1, ELF1, MBD1, GOLGA4, MRPS26, DAP, PATJ, REL, MAP2K4, MLST8, CLK3, UQCC2, WWP2, ENGASE, MPHOSPH6, RIN1, TRIM2, TMED4, SBF2, SCIN, SRI, TNK1, SPTB, TMEM70, INPP5K, TBC1D1, TYSND1, VGLL4, TSPAN14, BCLAF1, MRPL18, DCAKD, SASH1, NECTIN1, PTK6, CRADD, MPZL2, GGT6, NR2F6, RALGAPA2, YTHDF1, CD46, ARAP3, PPP1R2, AP1M2, NUCKS1, C1orf116, CAPS, MT-ND1, CCNDBP1, NAA35, ETV6, AMT, HECTD4, IDUA, UGT1A1, OTULIN, BRAF, PCBD1, NT5C, GTPBP3, AGL, MAST4, OXA1L, IRAG2, TKFC, EEF1A2, MAP3K5, ARPP19, GCLC, ARHGAP6, ME3, OPA3, KRT7, ZDHHC13, QTRT2, CTSH, ANKRD13D, CDAN1, VTI1B, NSUN4, NFKBIE, VILL, LLGL2, SCO2, AKAP8L, ABCC3, HMGA1, SH2D4A, PTPRS, NR2C2AP, PICK1, MRM3, PPHLN1, GPRC5C, GPD1L, ANK3, ELOA, NDUFA3, VAMP3, TBX3, VMA12, SLC25A24, LAD1, DFFB, LIPE, TMEM245, UBR1, ENSA, TUSC3, APOL2, SDC1, RUNDC1, TXNDC17, PIN4, AKR1C3, NOC3L, NUDT12, ABCB6, TCF25, CCDC25, SYF2, CNOT2, DENND2D, ZC3H13, ASCC1, ISG20L2
